Paper: PMC12650187
Gene lists read by software from the paper's tables and supplementary files (Rummagene). Names were converted to human gene symbols, whatever the organism studied; row order is not kept.

Column: biomedicines-13-02723.nxml-Table_1-Gene; biomedicines-13-02723.nxml-Table_2-Gene
Genes (20): LDLR, LPA, F5, LIPC, PTPN11, CELSR2, F2, COL4A1, LPL, ABO, IL6, NOS3, ICAM1, FGB, SMOC1, MMP3, HDAC9, SH2B3, SELE, CREB3L1
